Paper: PMC5816560
Source: Rummagene, which extracts columns of genes from supplementary tables. Genes are given as human symbols even where the study used another organism, and not in the table's order.

Column: 12885_2018_4107_MOESM5_ESM.xls-HT1376-GENES_MODULATED_BY_BCG_IN_HT1376sT
Caption: a group of 38 genes showed significant modulation by BCG (p and q values ≤0.0**5**)  GENES MODULATED BY BCG IN HT1376sT (XLS 49 kb)
Genes (36): ADGRG1 ANLN ANXA3 ASS1 C3 CSE1L CYP1A1 EIF3M FBXO32 GDI2 H2BC21 HBEGF HES1 IL20RB ITGA2 JUN LDHB NPM1 PAPOLA PHGDH PRSS8 PSAT1 PSMA2 RPL7 RRM1 SERPINB5 SHMT2 SLC1A5 SLC7A1 TFRC TXNIP UCHL3 VAMP7 VDAC3 VEGFA XBP1

Column: 12885_2018_4107_MOESM4_ESM.xls-Foglio1-CANCER-ASSOCIATED_GENES_MODULATED_IN_HT1376sT_CELLS_AS_COMPARED_TO_HT1376T_CELLS
Caption: global transcriptional activity of HT1376 cells was evaluated by expression microarray technology. Of the 25**4**  CANCER-ASSOCIATED GENES MODULATED IN HT1376sT CELLS AS COMPARED TO HT1376T CELLS. (XLS 43 kb)
Genes (32): ADAM12 AIM2 ALCAM ANTXR1 CCND1 CCNF CDC20 CDCA5 CENPE CENPM FANCG FRMD3 FRY HAUS7 KIF4A KIFC1 KRT5 LGALS1 LOXL4 LY6E OLFML3 RAI14 RHOXF2 SERPINE1 SERPINE2 SH3BGRL SLC39A2 SPC24 STC1 TGFB2 THBS1 TPTE

Column: 12885_2018_4107_MOESM3_ESM.xlsx-Foglio1-GENES_MODULATED_IN_HT1376sT_CELLS_AS_COMPARED_TO_HT1376T_CELLS
Caption: The impact of ST**3**  GENES MODULATED IN HT1376sT CELLS AS COMPARED TO HT1376T CELLS. (XLSX 47 kb)
Genes (223): AADACL3 ABCA1 ADAM12 ADAMTS1 ADHFE1 AGAP4 AKR1C1 ALCAM ANK3 ANKH ANKRD36B ANTXR1 ARL8B ASNS ATP5ME AVIL BIN1 CALB1 CCDC167 CCL2 CCND1 CCNF CD177 CD24 CDC20 CDCA5 CDK11B CDYL2 CENPF CENPM CERS6 CFB CHAC1 CHST15 CHST6 CLSPN COL14A1 CPNE2 CPTP CSTA CT47A1 CT47A6 CYB5A CYP24A1 DDR1 DEPTOR DET1 DNAAF9 EDIL3 EFNA5 ELL2 ELOB EMP3 ENPP2 EPB41L2 EPHA4 EPS8 ERCC6L2 ERV3-1 EVI5 FANCG FBN1 FBN2 FBXW5 FGF12 FRMD3 FRY FSCN1 FUT3 GAGE12C GALNT6 GALNT7 GDA GPNMB GPX8 GRAMD1C GRB10 GSTM4 H2AC21 H2AC4 H2BC14 H4C12 HAUS7 HDGFL3 HK2 HLA-DMA HLA-DQA2 HMGN2 HS6ST1 ICA1 IGFL4 IL1R1 IL1RAPL2 JHY KCND2 KCNJ2 KDELR3 KHDRBS3 KIAA1671 KIF3C KIF4A KIFC1 KRT5 LDLRAD3 LGALS1 LMBRD1 LMNB2 LOXL4 LRRC37A LRRC37A2 LY6E LY6G6C MBNL3 MCC MEGF6 MME MND1 MTCL1 MTSS2 MXRA7 MYH15 MYPN N4BP2L1 NCF1 NDUFS6 NDUFV2 NETO2 NMNAT2 NPIPB3 NPTX1 NR3C2 NTMT1 NUPR1 NXN OIP5 OLFML3 PAGE4 PCMTD1 PDK4 PGLYRP3 PGLYRP4 PHACTR2 PHGDH PLLP PLPP2 PLXDC2 POLR2J3 POP7 PRCP PRKAR2B PROS1 PSCA PSMB7 PTPRM PTPRZ1 RAB35 RAB7A RAC1 RAI14 RFC1 RFLNB RHOXF2 RING1 RLIM RNASE7 RNF152 RPL35 RPL7L1 RPS24 RPS26 RPS27 RPS3A S100A4 SATB2 SERPINE1 SERPINE2 SERPING1 SH3BGRL SIAE SLC39A2 SLCO2A1 SLFN5 SLX9 SMG1 SPC24 SPOCK1 ST3GAL1 STC1 STC2 TACC3 TBC1D9 TGFB2 THBD THBS1 THOP1 TIMM8B TLE4 TMA7 TMEM131L TMEM154 TMSB4X TNFAIP2 TPTE TPTE2 TRERF1 TRIM58 TRIM73 TTF2 UBLCP1 UHRF1 ULBP1 WLS XG ZNF117 ZNF462 ZNF493 ZNF525 ZNF626 ZNF675 ZNF679 ZNF737 ZNG1A ZYG11A
